Gene lists read by software from the paper's tables and supplementary files (Rummagene). Names were converted to human gene symbols, whatever the organism studied; row order is not kept.

Genes (7): FN1 ACTA1 GPA33 GAPDH TGFB1 KRT20 COL1A1
Column: v1.xml-Table_1-Gene

Paper: PMC4718865
